Paper: PMC12314896
Gene lists read by software from the paper's tables and supplementary files (Rummagene). Names were converted to human gene symbols, whatever the organism studied; row order is not kept.

Column: jf5c02797.nxml-1-gene
Genes (10): CLDN1, CLDN2, CLDN4, CLDN7, GAPDH, HPRT1, MYLK, OCLN, SLC5A1, TJP1
